Paper: PMC7471622 (part 5 of 5)
Source: Rummagene, which extracts columns of genes from supplementary tables. Genes are given as human symbols even where the study used another organism, and not in the table's order.

Column: mmc8.xlsx-Down_in_T2D_beta-Unnamed_10
Caption: Table S8Related to Figure 4B. Lists of gene sets that were found up- and downregulated in T2D as compared with adult non-diabetic β-cells
Genes (22): ADAMTS4 BGN COL4A1 CTSC DCBLD2 DLC1 EDNRA EHD2 FRMD6 IFI16 LHFPL2 LTBP1 MAP3K20 NOTCH3 PHGDH PLAUR PLS3 RFLNB SERPINE1 SRPX2 VSTM4 ZEB2
